Source: Rummagene, which extracts columns of genes from supplementary tables. Genes are given as human symbols even where the study used another organism, and not in the table's order.

Genes (10): CDX2, CXCL12, EOMES, FGF5, GATA6, GSC, NES, PAX6, SNAI2, TBXT
Column: NIHMS314381-supplement-13.xlsx-Supp13_LineageMarkerExpression-description

Genes (6): CBX3, KAT5, KDM5C, KMT5A, RNF2, SETDB1
Column: NIHMS314381-supplement-19.xlsx-Supp19_ChromatinLincRNAOverlap-Protein

Paper: PMC3175327
